Paper: PMC128886
Source: Rummagene, which extracts columns of genes from supplementary tables. Genes are given as human symbols even where the study used another organism, and not in the table's order.

Column: ar147.nxml--Yeast
Caption: In yeast (Saccharomyces cerevisiae), **1**  Evolutionary relationship between exosome componentshRrp4phRrp40phRrp41phRrp42pNo clear homologuehRrp44p/hDis3pPM/Scl-75OIP2phRrp46pPM/Scl-100hCsl4p
Genes (8): EXOSC3, EXOSC10, EXOSC5, EXOSC2, EXOSC7, EXOSC9, EXOSC6, EXOSC8

Column: ar147.nxml--Human
Caption: In yeast (Saccharomyces cerevisiae), **1**  Evolutionary relationship between exosome componentshRrp4phRrp40phRrp41phRrp42pNo clear homologuehRrp44p/hDis3pPM/Scl-75OIP2phRrp46pPM/Scl-100hCsl4p
Genes (6): EXOSC4, EXOSC5, EXOSC2, EXOSC10, EXOSC9, EXOSC7
